Source: Rummagene, which extracts columns of genes from supplementary tables. Genes are given as human symbols even where the study used another organism, and not in the table's order.

Genes (77): TMX1, CLGN, SMCR8, ITM2B, STBD1, SLC30A6, PON2, ITM2C, SLC30A1, LSG1, STIM1, UBR4, AAAS, STAM2, LEMD3, RABL3, ATP6AP2, NBEA, HLA-A, STX5, TACC1, LRBA, DSC3, HGS, SCFD1, FAF2, PLD3, LRIG2, SLC30A5, TTC13, SRPRB, CHP1, IL2RG, ESYT2, GOPC, SRPRA, EMC2, UNC5B, LMAN1, ADCY9, CLCC1, EMC8, HYOU1, ABCE1, SEC63, PDCD11, HAGH, PREB, JPH1, ITPR2, INF2, EMC3, IGF2R, VRK2, TYW1, OCLN, STIM2, TTC17, PDZD8, UBXN4, TRPM7, NDC1, VAPB, EMC1, KTN1, STAM, GPAT3, ST7, EPHA2, STT3B, FLOT2, NBAS, ACBD3, VAPA, ACBD5, ACOT2, TFRC
Column: 10875_2022_1375_MOESM2_ESM.xlsx-IL2RG_interactions-Unnamed_5
Caption: these proteins were associated with endoplasmic reticulum to Golgi-mediated transport (Fig. 7a, b; Table **S8**)  Supplementary file2 (XLSX 58 KB)

Genes (136): SEC63, LSG1, EMC3, MIA3, LEMD3, RAB3GAP2, STIM1, STBD1, ZFYVE9, TRIP11, ERLIN2, SEC24A, UBE2J1, RABL3, NAPA, NOTCH2, NUP210, SPINT2, PLD3, ITM2B, INF2, ALDH3A2, PLXNB2, RAB3GAP1, TACC1, OSBPL8, ITPR2, EPHA2, JPH1, STIM2, EIF2AK3, SMCR8, GPAT3, ANKLE2, ATP2B1, HGS, DNAJB11, SRPRA, TTC13, VRK2, CHP1, CLCC1, ACOT2, RECQL, GOLGA4, ACBD3, LRBA, NBEA, HYOU1, ITGB1, TFRC, ESYT2, KTN1, TRIM13, SLC12A2, EMC8, VAPA, ABCE1, STT3B, GOLGA5, EMC1, VPS13B, TMEM131, SEC22B, NBAS, ST7, SMPD4, ITM2C, CCDC47, SLC30A5, SRPRB, GOPC, TTC17, NDC1, LMAN1, LANCL1, TMX1, TMEM209, ATP6AP2, LRIG2, FLOT2, TRPM7, PDZD8, SLC27A4, FAF2, PDXDC1, EMC2, DDRGK1, DBT, VANGL1, PTPN1, STAM2, DSC3, VEZT, STAM, PON2, GORASP2, CDKAL1, MOSPD2, CPD, ARFGAP3, MACO1, SLC30A6, TYW1, TOR1AIP1, FNDC3A, PDCD11, GRAMD1A, VAPB, CLGN, PGRMC2, AAAS, ADCY9, VANGL2, GOLGA3, OCLN, GOLGB1, SEC24B, UNC5B, SEC31A, SEC23B, UBXN4, SLC30A1, UBR4, IGF2R, STX5, IL2RG, CDK5RAP3, HAGH, GRPEL1, SEC23A, HLA-A, PREB, SCFD1, KIDINS220, ACBD5
Column: 10875_2022_1375_MOESM2_ESM.xlsx-IL2RG_interactions-Unnamed_8
Caption: these proteins were associated with endoplasmic reticulum to Golgi-mediated transport (Fig. 7a, b; Table **S8**)  Supplementary file2 (XLSX 58 KB)

Genes (17): IL4, IL15, CD14, PTPRC, LAMP1, SELL, CD69, CD27, CD4, CD8A, CD19, IL2, CD28, IL2RG, NCAM1, STAT3, FASLG
Column: 10875_2022_1375_MOESM1_ESM.docx-1-Antibody
Caption: cDNA synthesis kit; according to the manufacturer’s instructions. Primer sequencies are listed in Table **S1**  Supplementary file1 (DOCX 627 KB)

Paper: PMC9892142
